Paper: PMC13613088
Source: Rummagene, which extracts columns of genes from supplementary tables. Genes are given as human symbols even where the study used another organism, and not in the table's order.

Column: DataSheet1.xlsx-GSE28829-turquoise-modProbes_1
Genes (283): FPR3, TNFSF13B, DOCK8, LILRB1, MMP7, GPX1, LYN, NRROS, NCF2, BCAT1, TMC6, ADGRE2, ADAM28, SH2B3, DPEP2, CSF2RA, CCL18, DEPTOR, CD163L1, SAMSN1, SGK1, PLAU, OSBPL3, GALNT6, ALOX5AP, NLRC4, CD14, MS4A14, SERPINA1, THEMIS2, TREM1, PIM3, CD28, ARRB2, DENND2D, LPXN, RAP2B, ACP5, IQGAP2, NICOL1, GLA, BHMT2, PARP12, FGR, GPR34, TREM2, ATP1A2, CD80, MMP12, VMO1, CD33, VAV1, C5AR1, CRYBG1, ADAM33, CD84, PRKCH, NR1H3, MARCO, FCGR2C, PPP1R1A, STK10, CD83, GMIP, CCL4, FREM1, HCK, ACADL, LGMN, OPN3, TLR1, COLEC12, PLD5, EPB41L3, LIPA, ABCG1, SMAP2, FABP5, ARHGAP45, FOLR2, LGALS9, FBP1, CTPS1, C1QA, SNCA, GNA15, CLEC4A, KMO, DMXL2, RCSD1, PRAG1, ITGB2, IRF8, HLA-DMA, CASP1, CCL5, IL2RG, LRRC25, GAS2L3, KCNN4, LSP1, CD52, CKLF, DAAM2, CTSS, AMPD3, PECAM1, CYTIP, PLBD1, RBM47, SNX10, LY96, APOE, NCF4, MYO5A, MS4A4A, IL1RN, PTPN6, HAVCR2, PARVB, TNFRSF1B, SIGLEC7, SECTM1, HK2, FSCN1, SUSD1, MMP9, AQP9, PMAIP1, SLC7A7, IER3, CORO1A, GPR183, PLA2G7, GPSM3, FYB1, IGSF21, ZNF385A, CXCL16, UCP2, PTPN3, HLA-DPA1, SLC18B1, COXFA4L3, LHFPL2, CMIP, SELPLG, CTSD, ARL4C, NFKBIE, ADAP2, TBXAS1, SH3TC1, PLXDC1, CHST11, SLC16A6, PARVG, CARD16, CTSB, KCNAB2, ACTN2, TNFRSF21, LCP1, ZNRF3, CD4, GPR65, HLA-DMB, CYBB, TM6SF1, SLAMF8, SLCO2B1, ECM1, TBC1D2, MS4A7, CXCR4, NPL, CD86, CD300A, TRPV2, CSF1R, MAPK13, GIMAP2, HK3, CD72, CYBA, EVI2B, TYROBP, RALA, ARHGAP30, GMFG, C1QB, CTSZ, CD37, TFEC, TYMP, PRXL2B, SPP1, PLA2G15, RNF144B, BCL2A1, RAC2, HCLS1, CKS2, RUBCNL, CCRL2, RNF149, BTK, CAPG, HLA-DPB1, GPR137B, CPVL, PLTP, TMEM51, FCGBP, PYCARD, LGR6, F13A1, RGS1, PTRHD1, SH3KBP1, SIRPB2, CIAO2A, PRUNE2, TMC8, SLC67A1, PLAUR, ITGAL, DAPK1, LCP2, TLR2, P2RX7, HLA-DRA, IL10RA, HCST, RPS6KA1, C1QC, MPEG1, SLC31A2, SASH3, CD53, RNASE1, LILRB2, TLR7, RASGRP3, CLEC5A, SCIN, TIPE1, LPL, EVI2A, LY86, VSIG4, SLC15A3, RNASE6, CTSC, CCR1, FERMT3, SYK, CSF2RB, MRC1, CHI3L1, MYH11, SLC16A10, MAN2B1, NCKAP1L, FCER1G, LAPTM5, MYO1F, VAMP8, MS4A6A, FCGR2B, ARHGAP9, H2AJ, APOC1, ST14, ADAMDEC1, RHBDF2, SLA, C3AR1, OSCAR, CSTA, PPIF, MNDA, CD48

Column: DataSheet1.xlsx-GeneCards-the_anoikis-related-Gene_Symbol
Genes (779): MMP2, ENDOG, ZBTB7A, FAS, PTGS2, TF, SH2B3, CMA1, TP63, PML, NRAS, MAP1LC3A, MAPK8, PAK3, NTRK2, EFHD2, EIF4EBP1, ATP2A3, OAS2, XDH, MMP9, LPCAT1, NME1, PTK2, PDPK1, E2F1, PRKACA, PIN1, BNIP3L, BMI1, HSP90B1, IDH1, TRIM28, LTB4R2, CALR, ANXA5, NFKB2, PDGFRA, CDC42, TLE1, SIRPA, TRIM31, SIRT3, RANBP9, PTPN1, HRAS, VCL, NOS2, LAMA3, XRCC5, USP11, TIAM1, RAC1, LAMA5, TBX3, SMAD3, CSF3, CTTN, TSG101, ITGA4, XAF1, IL10, PPME1, AKT3, MTOR, PRDM1, ANKRD13C, PARP1, STK38, SESN3, TGM1, MMP8, GZMB, NFE2L2, CDKN2A, NDRG1, BLNK, COL17A1, NUMBL, WT1, HMGA1, LATS2, CAV1, RBP1, BRCA1, TRIM50, ILK, LTA, NR4A2, CBL, EPHA2, ITPRIP, PLG, MAP2K1, SRSF3, PIK3C2B, SPTA1, DOC2B, DIABLO, RACGAP1, MCL1, CD151, PPP2R1A, PIK3R1, SRC, TRIM16, ETV4, BSG, BIRC2, NEDD4L, MUC1, TGFB1, BAG1, WIPF1, DGAT2, CARD10, DOK2, CDK11B, CRABP2, ESR2, PDCD4, MYH9, MET, BCL2L2, KLF12, PIK3CA, ADCY10, INSR, RHOB, PRDX1, NAMPT, AFAP1L1, BAK1, PPP1R13B, PRKCD, TLE5, DAPK1, CLPTM1L, BCL10, MAPK10, ALDH1A1, MAD2L1, BMP2, CXCL8, CLPTM1, MMP13, UBE2S, VPS37A, GRB2, FOSL1, KRT10, NOTCH1, SLC2A1, SKI, EDNRB, HOXB13, TNC, ICAM1, SH3GLB1, CDH1, HRC, ONECUT1, CDCP1, ANGPTL2, SKP1, SATB1, PXN, RAB1B, CXCR1, MAP2K3, CASP7, EGFL7, PCNA, PAK1, CDKN1A, KLF5, TNFRSF10B, SP1, RBFOX2, BDNF, IGF2BP3, TPP2, TP73, STK11, CD99, CDH3, SNAI3, KIF14, ATF5, IGF1R, CEACAM6, IGF2, CSF1R, ITGAV, TNFSF10, SGK1, HTRA2, BMF, SS18, WWTR1, NDN, PPP2R2A, TET2, HTRA1, HK2, NAT1, VASH1, EDA2R, IGF1, S100A11, CDH5, SCRIB, SMARCB1, SNAI2, DLG1, SMARCE1, CSF1, MSLN, IL17A, MOB2, PRDX4, RHOG, MMP3, IL2, ZNF304, GNE, CASP3, ROR1, SPP1, CEACAM3, TUG1, SCD, SKP2, CD36, CRYBA1, TNFRSF1A, BRAF, YWHAE, NNT, TPM1, SERPINB5, FASLG, ITGA8, HSPA1A, IGFBP3, RET, MAP3K8, CLDN1, COL4A2, IL1RAP, PYCARD, VTCN1, DUSP19, CCR7, TNF, ETV7, CASP9, RB1, KRT15, MAPK3, KHSRP, FBLIM1, PHLDA2, CFLAR, CASP8, SESN2, ITGB1, MAPK1, ERBB4, APOBEC3G, L1CAM, PLK4, CDK2, IL1A, FASN, ANGPTL4, ITGB1BP1, NTRK3, SERPINA1, BLTP2, SESN1, LATS1, CEACAM1, LTF, ELANE, BNIP3, PRNP, RBL2, S100A9, S100A7, ZG16B, PPP2R2D, KRT18, MEGF11, GATA6, ATP6V1F, ACTN4, CXCL12, RHOD, SRPX2, CEACAM4, KRT17, VIM, LGALS8, ACTG1, EEF2K, PARK7, FOXO3, ADAM12, NTF4, BCAR1, SERPINE1, EEF1A1, ZEB1, OLFM3, LAMC1, BRD4, NOS3, IFI27, FGF1, ITGB5, SIRT1, PRDX6, EDIL3, SNAI1, MAPK14, LDHA, PTK2B, CASP6, BAX, CYCS, MST1R, LYPD1, GLO1, MGAT5, CAST, SBSN, STX2, KDR, MMP11, KHDRBS3, CRIPTO, HSPB1, VSTM2L, RAC3, EEF1A2, YWHAZ, PTPN11, TWIST1, SNCG, EDNRA, CCN6, CENPF, MYBBP1A, MAOA, CTBP1, PDGFB, MYC, KL, C5AR1, CASP14, ITGB2, BCL2, NGFR, ITGA5, MPO, PAK4, CEMIP, PTRH2, PRPF8, BCL2L11, ZNF32, CYP3A4, EIF2AK3, CCL5, ROCK1, EI24, TSC2, PIK3CB, FOXA1, ACLY, TFAP2C, RARA, PELP1, CDK11A, CSPG4, SEMA7A, MDK, F9, ADAMTSL1, PPP2R5A, CLU, NKX3-1, MAP3K7, LAMC2, YAP1, SPINK1, ACTB, PTK6, LEF1, TNFRSF12A, NOTCH3, FADD, TLN1, TP53, PPP2CA, SYDE1, PHB1, NR4A3, PAK6, SLC39A6, KIF2A, AKT2, RPS6KA3, HTRA3, LMO3, SIK1, ITGB3, PRKCQ, TRIM69, RAB25, UBE2C, SFN, IRS1, PRKAA1, LIF, LRP1, MID1, IRF6, ELAVL1, ID2, CCND1, AKT1, EZH2, GLI1, RAP1A, BIRC3, CTNNA1, CCDC178, CXCL1, EIF4G2, PRG2, GRSF1, S100A10, FGFR1, FOXP1, GDF2, LAMA1, PPARG, KIF18A, CEBPB, CHEK2, BUB1, DFFA, EZR, NOTCH4, PRKD1, HIP1R, BST1, FRZB, CD274, PPM1F, JAG1, SNX1, VEGFA, ANXA2, ITGB4, BCL2L1, CTNNBIP1, CXCL14, RELA, CCDC80, NQO1, IFI6, RPS6KB1, KLF4, PTHLH, F3, KEAP1, CXCR4, PRKCI, BAP1, HOXA9, PIK3R3, IL3, MAP3K14, IL1B, GLI2, FBLN7, CCAR2, PLAT, TJP3, RAF1, KMT2A, TGFBR3, HIF1A, MUC13, IL4, BMPR2, GLUD1, RPS6KA1, CEACAM5, CDKN3, CAMTA1, PTPN12, NRP1, IGFBP5, LAMB1, CTNNB1, CSK, EIF3D, SMAD4, PLAUR, SIK2, ROCK2, PDGFRB, BAD, ADH5, DNMT1, ME1, CHI3L1, CDK1, MAPK11, PF4, BMP4, F10, SOX9, RACK1, CRYAB, CASP10, CCT5, KITLG, VSNL1, EP300, FYN, ADGRG1, RAB27A, ITGBL1, ATF4, CPT1A, FLNA, MIA, F2RL1, HGF, ERBB2, PLA2G1B, IL11, CHUK, PIK3CG, DAPK2, LCK, PON2, S100A4, MTDH, AGK, BRMS1, BMP6, FER, MAP2K4, CLDN6, QSOX1, COL13A1, AFP, TLR3, TMEM43, CCN1, HOXA10, TP53I11, MYO5A, NMU, ATF2, RIPK1, VTN, ARHGEF7, CDKN1B, SORT1, TUBB3, PTPN3, IKBKE, MST1, INHBB, DAP3, UBAP2, ARVCF, TFF3, WDR5, TRIP12, ITGA2, IKZF3, PRKAA2, TFDP1, PHLDA1, PTEN, NR4A1, UCHL1, STAT3, TCF7L2, MCF2, SLCO1B3, CCN2, ACP1, NTF3, STAT1, KRT14, GSK3B, EDAR, SERPINB1, MNX1, MAP3K1, PIMREG, EGF, SSX1, STRN4, NFKB1, RAD9A, HMOX1, MTA1, CD24, ADIPOQ, GALNT4, CBS, PAK2, SOD2, IL6, TGFB2, ARHGDIA, IGBP1, IKBKG, ISM1, MMP7, BUB3, TGFBR1, XIAP, IRX1, INS, S1PR1, BTRC, ARHGEF28, TJP1, CD44, JUP, CLDN18, GRHL2, JUN, CSF2, TRAF6, FGF2, PTPA, CD63, MAVS, SMPD1, RAB5A, TGFBR2, WNT5A, OGT, MAP2K2, PIK3R2, GSN, DUSP4, CXADR, AR, GKN1, LPAR1, CTNND1, PDCD6IP, SMAD7, BAG4, ABHD4, NGF, PDK4, PTK7, THBS1, SMAD1, SDC4, NRF1, ITGA6, ZEB2, ETS1, SALL4, SPOP, HDAC6, PIP5K1C, KRAS, RHOA, MCAM, STAT6, CDH2, PRP4K, DLK1, GRN, PECAM1, CDX2, SETD2, CAPNS1, EPHB6, IVL, SLC2A2, ELK1, OCLN, IFNG, ATOH8, S100A8, TRIM62, BID, SFRP1, DOCK1, GSTP1, NTRK1, CASP2, EHMT2, TAGLN, ITGA3, RALGDS, NUDT1, CSNK2A1, RHOQ, PRKCA, BIN1, ATP6V1H, LGALS3, HAVCR2, MRTFA, FOXC2, TLN2, DYNLL2, MERTK, PDK1, SLPI, SPIB, PLK1, CEACAM8, BIRC5, ARHGDIB, COPS5, SHC1, KDM3A, SIX1, BMP7, CDC25C, SDCBP, CLIC4, RAB27B, EGFR, PCMT1, IQGAP1, MDM2, PITPNC1, PLAU, MUC4, NCOA3, BST2, WNT2, BCL2L15, HMCN1, PRSS3, SRGN, USP9X, NOX4, ZKSCAN3, LGALS1, BRCA2, ABL1, FN1, RHOC, PBK, WWP1, SPHK1, UBR4, ID4, SIRT6, CPEB2, LAMB3, THY1, TRAF2, TIMP1, NKX2-1, EPO, CAT, ABHD2

Column: DataSheet1.xlsx-GSE100927_machine_learning-Unnamed_2
Genes (28): SGK1, CRYAB, SFRP1, RPS6KA1, SPP1, CCR7, CDKN2A, PYCARD, SERPINA1, MMP9, IL1B, CXCR4, PLAU, TNF, CSF1R, ITGA4, MMP7, CCL5, CD36, BID, ITGB2, CXCL1, CHI3L1, SIRPA, HMOX1, CXCL14, HAVCR2, BLNK

Column: DataSheet1.xlsx-GSE28829_machine_learning-Unnamed_1
Genes (16): HK2, CCL5, CHI3L1, ITGB2, SERPINA1, CXCR4, DAPK1, CSF1R, SGK1, PLAUR, PECAM1, PYCARD, SPP1, MMP9, HAVCR2, C5AR1
